Paper: PMC12268789
Gene lists read by software from the paper's tables and supplementary files (Rummagene). Names were converted to human gene symbols, whatever the organism studied; row order is not kept.

Column: CTM2-15-e70374-s001.docx-4-IO_Drug_Target
Genes (8): ARG1, CD276, HAVCR2, IDO1, LAG3, STING1, TNFRSF18, VSIR

Column: CTM2-15-e70374-s001.docx-4-Immune_Activation_Status
Genes (7): CD27, CD40, CD44, CD80, ICOS, IL7R, PDCD1LG2

Column: CTM2-15-e70374-s002.xlsx-VolcanoPlot-Unnamed_2
Genes (13): ARG1, CD27, CD274, CD4, CD40, CD44, CD68, CD80, CD8A, HAVCR2, ICOS, PTPRC, SMN1
